Gene lists read by software from the paper's tables and supplementary files (Rummagene). Names were converted to human gene symbols, whatever the organism studied; row order is not kept.

Genes (7): IFNB1, AIM2, GAPDH, STING1, DNASE1L3, IL6, IL18
Column: thnov14p6798s1.pdf-0-Genes_homo

Paper: PMC11519790
